Paper: PMC6965729
Source: Rummagene, which extracts columns of genes from supplementary tables. Genes are given as human symbols even where the study used another organism, and not in the table's order.

Column: main.nxml--Gene
Caption: FSCN1, and EC related genes were designed and then synthesized by Takara, Dalian, China (**Table 1**)  The Primer Sequence of qRT-PCRlncRNA PVT1miR-145FSCN1CD147MTA1VEGFR2BaxBcl-2GAPDH
Genes (6): BCL2, BSG, FSCN1, GAPDH, KDR, MTA1
